Gene lists read by software from the paper's tables and supplementary files (Rummagene). Names were converted to human gene symbols, whatever the organism studied; row order is not kept.

Genes (15): APOD TTR CD14 FN1 ITGA2B CDH5 LDLR SRC APOA5 CCL17 GP1BA C1QA CP PPBP CTRC
Column: Datasheet1.docx-0-EV-bound_target

Paper: PMC11417624
